Paper: PMC7009658
Source: Rummagene, which extracts columns of genes from supplementary tables. Genes are given as human symbols even where the study used another organism, and not in the table's order.

Column: EFS2-16-e05125.nxml--Scenario_code
Caption: PECs in sediment. Ponds figure in only 3 of the 10 FOCUS scenarios (Table **51**)  Overview of FOCUS surface water scenarios with their code D or R (indicating that either drainage or runoff+erosion is the main entry route for pesticides, next to spray drift deposition), their associated water body types and meteorological stationD1D2D3D4D5D6R1R2R3R4
Genes (6): CD1A, DIO3, ACKR2, DIO2, MAB21L3, CD1D
